Paper: PMC9618568 (part 11 of 47)
Source: Rummagene, which extracts columns of genes from supplementary tables. Genes are given as human symbols even where the study used another organism, and not in the table's order.

Column: 41467_2022_34255_MOESM10_ESM.xlsx-CNT_PC-Unnamed_0
Caption: an 80% confidence threshold for low-resolution cell-type assignment to remove heterotypic doublets (Supplementary Fig. **7**)  Supplementary Data 7
Genes (1661): SLC7A6, FAM110B, TDO2, SCCPDH, SLC25A42, PTAFR, IL6R, NHLRC4, DIO1, EFCAB14, DDR1, CES3, ANKRD55, SLC9A9, TRPM1, CIROZ, ABO, LHX4, ADAMTS17, RPH3AL, STC2, CXADR, SORBS1, SH3PXD2B, FGF14, CYP3A43, CACNA1D, LRP5, LHFPL3, ACSM2A, SQSTM1, ITPRIP, PDLIM2, CD109, EGFLAM, TACC1, DIDO1, TLK1, BNC2, ZC3H12D, LRRD1, PIK3AP1, GPT, CD63, SYT7, CFLAR, ADSS1, UBA5, ESYT2, ST20-MTHFS, GADD45B, FRMD4A, RASSF9, H2AC6, NHSL2, ITPRID2, HEG1, LIFR, SLC9D1, NR4A1, GLYATL1, SPMIP2, IL23R, REEP1, GPC1, RETREG1, DTX4, ANKRD33B, SEMA3B, SPTB, ACMSD, TMEM91, SEMA3C, EML1, ZSCAN1, TBC1D2B, TAB2, SLC22A8, MICAL3, NUDT3, ARHGAP6, NAPA, PEPD, FGF12, LHFPL6, TMC8, WDPCP, TCF7L1, SIM1, CA5A, RXRA, AIF1L, KIAA1755, ROR2, THNSL2, MSH3, MTFR1, MYLK4, SCUBE1, NOTCH3, PDPR, CASR, OXCT1, USP2, NIPAL1, ZNF98, PGCKA1, SLC47A1, TTI1, ESRRB, TGFBR2, PLAAT3, EGR1, LDLRAD4, TRIB3, CALB1, GRB10, RALGAPA2, THRA, AGAP1, PTPN3, PODXL, CLIC5, DGKH, SMPDL3A, FAM151A, FLT1, CRMP1, ETV5, GLIS3, SLC16A12, ZNF43, SLC6A19, OTUB1, FADS1, PPL, TBC1D10A, ASPNAT, STK33, PAK6, SHANK2, CNKSR3, ZNF697, CYRIB, NTAQ1, ALDOB, R3HDM4, ATP12A, SLC16A9, XYLT1, SPON1, PPP1R13B, ENPEP, EHD1, ADAT3, MCF2L, PRR35, GNA14, PGAP4, LDLRAD3, ZBTB7C, AQP2, TMEM163, JUND, KMO, NTSR1, RBM20, NCS1, SLC14A2, CDK14, GSAP, MAOA, BMP6, ZBTB46, NEDD9, TRPV4, KCNC3, LPP, LURAP1, CDHR3, RAP1GAP, ENPP6, USP31, BICDL1, CIZ1, ADGRG1, ABCC2, KCNC4, TMEM238L, SLC5A12, LAMB1, CDC40, IL22RA1, HS3ST3B1, NBEAL2, COL4A3, OSBPL3, CAPN3, CHST3, UNC5B, ERCC1, ASB13, PPP1R1A, SPNS3, DCLK1, UCP2, HNF4G, TRPC6, COL4A6, SEMA4B, TNFRSF21, METTL8, LRRC2, NELL1, DLC1, BRD3, GLG1, BCR, SVIL, ANGPT2, MYCN, STX8, DUSP2, PRMT2IP, TAF1D, CD83, DSCAML1, PLEKHG3, PWWP2B, GPSM1, TRIM2, ALDH1A1, LYPD8, ACAA1, TENM1, RORA, TRAF3IP2, MYO10, NOS1AP, ABCA1, SLC29A2, SACK1D, RAB3IL1, FBXL16, HMGA1, MBOAT1, AJAP1, AFAP1L2, NDUFAF6, RASD1, PFKP, CDH9, GRIP1, MECOM, SBSPON, PCDH1, SFRP4, BAIAP2L2, IGSF21, ZNF385B, FLNA, LAMA1, PIK3R1, PER1, EPHA2, PTGER1, PDIA5, KCNJ5, MTCL1, MGAT4A, PRKX, TLE1, NECTIN4, PAPPA, PLCG2, GLIS1, EBNA1BP2, WSB1, LBH, PRKG1, ELP3, ESRP1, ACE, PRDM2, TRPC7, GGT1, FGFR4, ERGIC1, SCNN1G, ELL, BCL2, EYA2, DPYSL2, MAOB, SYNE2, PLPPR1, AKR1A1, SH3RF3, TSPAN14, ADORA2A, RERGL, BASP1, PNPLA3, ZNF675, WWC2, GPD1, PDILT, WSCD1, SIM2, SCD5, MAP3K13, SESN2, SOX30, KCNAB2, PCSK5, HOGA1, GRM7, DZIP3, NADK, PDE4D, SLC7A5, SLC23A2, SHANK3, FKBP5, KCNQ1, MT1G, EEIG1, GATA3, GTF2IRD1, NR1D1, PKN1, CLPTM1L, CADM1, VANGL1, EIF2AK3, UMOD, SLC12A7, BACE2, GRAMD1B, UXS1, AR, CRYL1, SYTL3, MMP2, CD55, UNC5D, SOSTDC1, SLC25A29, CORO7-PAM16, NTRK2, CD9, C9, LPCAT1, HOXD11, HECW1, HTATIP2, SCAMP5, IRAG1, TC2N, EHD4, MYOM3, CASZ1, MAP2K3, GDF15, OBSCN, MACROD1, JADE1, SGSM3, UGT1A5, MYO7B, COL4A5, SSBP4, RTN4, ALDH3B1, WIPF1, SYNE3, PDLIM5, PADI2, ITPK1, KCNH6, JAZF1, ELF3, LRP2, ETNK2, LY75-CD302, VIPR1, USP36, TNS1, RBPMS, RFX4, COL26A1, MPPED2, MIEF2, CHIT1, B3GNT8, SDC2, HK1, SMARCD3, SLC67A1, TINAG, TRPM6, MAP3K5, SLC29A1, SORL1, PPARG, COLEC11, EPHB2, MXRA5, KLHL3, SPIRE1, BHLHE40, RASGRP3, ARHGAP10, GPRC5C, ERC2, PAK4, ABCC5, NEGR1, PLSCR2, IFITM10, SUSD3, PRKCH, FER1L6, OSBPL10, NPAS2, NR4A2, KRT18, PUM3, UGT1A9, NPLOC4, TLE5, EYA4, AQP3, CAPG, AGXT2, DEFB1, TRAF5, PRUNE2, ST3GAL4, PRDM16, EHHADH, SLC2A9, IGFBP3, GFRA1, CDH23, EPDR1, GALNTL6, CAPN1, MEF2D, FAM53B, TTLL5, IRAG2, CDC42BPB, HACD3, NRP2, DNAJC18, MAP2K6, SLC22A6, RRBP1, CACNA2D3, ANPEP, CAPS, ADAM19, NFX1, RPS10-NUDT3, FHOD3, ALDOA, PLCL1, SLC22A13, TANC2, MLXIPL, KAZN, AGMAT, IGDCC3, PRTFDC1, LDB2, SZT2, AGPAT4, WDR72, CYP4A11, TMEM45B, ARHGEF10L, TSHZ1, LIPH, TEAD3, CAMTA1, EPAS1, TTBK1, SLC9A3, SLC7A9, TRIM44, ANK2, SLC16A13, SH3BP4, RIDA, GABRR2, ZDHHC1, PIK3C2G, JDP2, CPNE4, LMNA, RIN3, KCNK10, GLYAT, GSTM5, SCAMP2, MYH14, CLSTN3, EPB41L4B, ROR1, AGPAT3, NFE2L2, MGAT5, PIGQ, ACTN1, SLC45A4, HSPG2, TG, TUB, CHST9, A1CF, CERKL, PRR5, FAM135B, LY75, EVL, PTPRD, TSPAN5, MYL3, RASAL1, MAP3K15, BBOX1, CROCC2, IL40, PRLR, RAP1GAP2, QDPR, ALPK2, SPINT1, PDE1C, TP53TG5, MORC4, RGL1, TNFRSF12A, GPX3, SLC2A2, TSPAN15, ISM1, AMPD3, BTG3, TMEM178A, HGD, TNIP1, ICA1, STIMATE-MUSTN1, MB21D2, TGFA, FLVCR2, TRERF1, BIN1, GIPC1, TOX3, ASS1, HELLS, ATXN7L1, MLLT1, EMX1, ALDH1A2, KSR2, SH3TC1, SDC1, ENPP1, CRTC1, SPIRE2, FLI1, ALDH2, SUSD1, SLC5A10, SYK, SIRPA, DCUN1D4, KLHL30, GALK2, ACSF2, DGKG, NFATC1, PLEKHM3, SHH, INPP4B, ANTXR2, CTTNBP2, BAIAP2L1, TTC38, AQP5, TFPI, SLC25A25, GPC5, NR0B2, SLC16A5, MYRIP, EPN2, ZNF366, FOXP2, CAMK2B, CUBN, TBL1X, ZNF462, PSG5, APOE, ABLIM3, CNTN3, PSMG4, ILF3, IMPA2, NR3C1, LIMA1, MMP16, DTD1, GCNT2, METTL24, RBP5, F11R, TRIM71, RAB20, MRPL33, SREBF2, OSBPL6, ACLY, AHCY, PLEKHA6, C19orf81, CSTPP1, MYRF, RHOBTB1, LIPA, FAM13C, CHRDL2, DCLK2, BCAS3, SLC12A1, DOCK4, PWWP2A, CLYBL, PCTP, CRIP2, SOX12, MGST2, HPN, EML6, CSDC2, PGM1, L3MBTL4, AGT, CLDN16, SCN9A, TTC39C, SLC13A3, ADM2, PCK2, MYO7A, SLC22A11, ANKH, GRHPR, PEX14, RALBP1, SCAMP4, KCNJ1, MRGPRF, NR3C2, SSPN, NRG1, SCNN1B, B4GALNT3, ZC3H12A, TMEM116, CLIC4, EPHA7, MBNL2, BLVRB, ADD1, ALDH4A1, MAL, TPCN1, EPCAM, TMPRSS2, EEF1AKMT3, KCNIP3, HOXD10, MEF2C, RALGPS1, RERG, PKNOX2, FYB2, OSBPL1A, KDM4B, PALM, SLC12A6, SECTM1, LRRC75B, IQGAP1, MAP4K3, MACC1, SERPINE2, CA10, TMTC4, ENPP3, EFHC1, WBP1L, NID1, DDR2, SYT1, CREB5, PKDCC, UNC13C, RNF152, IFT122, ECE1, MAB21L4, CLDN2, CREB3L2, GABRA2, TAF3, SCTR, EPHX1, MAN1C1, LYN, SEL1L3, KYNU, RDH10, NXNL2, NUCB2, ETS1, NIT2, ERC1, PCDH15, STAM, YAP1, SPPL3, ZP3, NMNAT2, MID1, GLI3, NRCAM, ABHD6, LRRN2, ADAP1, ARL15, RHCG, TYMS, CLDN4, CDC42EP4, NF2, NOL4L, ARRB1, DOT1L, SDCCAG8, TTYH3, PRAG1, WDFY4, MLIP, MT1H, BCKDHA, GSR, CLDN10, DMC1, MYO5C, USP30, MARCHF10, ARHGEF28, ELMO1, LHX1, PPP6R2, PPIL6, VDR, ATP10B, SPATA16, SLC25A43, BDH1, CDH3, HOXB6, RNF24, MYOCD, PDGFC, PTPRM, SLC1A1, HNF1A, TMEM132E, PITPNM1, CSF1, WFDC2, SRGAP1, HDAC7, NIBAN2, MTHFD1L, HOXC6, SEPTIN9, TUBA1C, FOSL2, IYD, CTSD, CANT1, ITPR3, CPM, LGALS3, TUBGCP3, RP1, XXYLT1, CYB561, ACTB, MARCHF11, KCNMA1, BKGD, LCLAT1, LTBP4, SLC28A1, DOCK11, DDC, PKM, CFAP57, TBC1D9, KCNT2, GUCD1, GPR137B, RBMS3, EIF3E, ZGPAT, CNOT12, SYT6, HIPK2, XPNPEP2, TRMT44, ST3GAL6, COL8A1, ATP2B2, CDC42EP1, CLDN6, CCDC62, THADA, PITPNC1, MRLN, PTPRG, KCNJ6, PDZK1IP1, TTLL11, SLC16A7, CFAP73, MAPK4, MDGA2, MYO9B, IPCEF1, CORO2B, NT5E, SLC5A1, SLC38A1, VWA5B1, PIEZO1, ST7, CPQ, COL27A1, BTBD9, PFKL, CCDC200, MNT, GOLM1, FERMT1, CRIM1, FRMD1, CERS6, GRID1, MTARC2, ZNF236, APCDD1L, CDH1, CAPZB, PDE3A, NT5DC2, SNX30, GTF3C1, SLC25A48, IMPDH1, LRRC8D, PRELID2, DOCK8, PDSS1, NHEJ1, FAM184A, EIF4G3, GPT2, CNTNAP5, RPTOR, CNP, ABAT, PRKCZ, GRK5, GAS2, ITGA3, MICOS10-NBL1, ADAMTS15, EPHA4, FTCD, GYPC, POLR1A, NUAK2, SGPP1, PTGFR, PSAT1, TFDP1, LDLR, NR2F1, ZNF331, OCA2, ACTG1, EHF, AKAP6, KLF7, ATP1B3, CAMK2G, DMKN, CDCP1, ALDH1L1, MEIS1, LRATD1, COG7, KLHL6, FGD3, ARHGAP18, TMEM200A, NELFA, AGO2, RAPGEF1, DPEP1, SPRED2, CDK6, FRMD3, TNFSF10, SORCS1, BFSP2, ADAMTS12, BUB1B-PAK6, P4HA2, PALLD, XPR1, TFAP2A, MBP, NUMB, DNAJB6, KCNG2, SEMA5A, TGFBR3, ENTPD5, SLC9A2, TANC1, L1CAM, MAP4, SERINC2, UGT1A8, LRP3, ARB2A, DNAJC6, PLB1, FTO, ZDHHC3, PLA2G4F, NOSTRIN, TPST1, NOL4, ARID1B, PRKD1, FGD5, TTC28, PHYHIPL, CALCR, SLC4A7, SYTL2, SLC35D4, PCK1, H2BC5, RTTN, PLA2G3, WLS, PAH, ZFPM1, PHF21B, RGS6, ARHGEF3, ITIH5, ATP6V0D1, DCDC2, NKAIN3, STIM2, CXXC5, RBM33, CIRBP, CORO7, OPCML, STK11, SGPP2, IGF1R, NRXN2, ARSB, SLC39A14, TRIO, SLC23A1, SLC2A1, JUNB, SLC19A1, ARHGAP31, GNA13, BPI, PDZD2, CELF4, MTHFS, BMPR1B, CNTNAP2, DNAJB5, POU2F3, DGKB, ANXA2, VSTM4, ZFYVE28, PRKCA, HHLA2, TTLL8, GIPR, C3orf52, CADPS2, SNORC, BMP1, SALL1, GATM, STK32B, GPC3, PLG, NFIA, INTS3, SLC13A2, BLNK, NUP214, RHEX, MGMT, PRKAR1B, CCT3, GAL3ST1, SPTBN2, KCNK5, ATP9A, MME, SLC66A2, CTPS1, ARID3A, NTMT1, ELAVL1, SH3D19, KBTBD11, PTH1R, BICD1, SPSB1, PCDH7, CXCL14, NLGN1, HMCN2, PARP10, ALCAM, KRT19, DUSP8, CDH6, CSGALNACT1, MYO1E, PTBP3, TCP11, RHOD, DOC2B, NSG2, TBX2, LIMCH1, FGFR3, LRRFIP1, GPRC5A, FANCC, SLC7A7, SCIN, MTNR1A, TMEM51, TSPAN8, RECQL5, B4GALT5, IL17RD, VAV2, ANK1, GGACT, FRAS1, ISG15, TSPAN11, NDRG1, TMTC1, TMEM179, KHDRBS3, CC2D2A, CES4A, NFAT5, DUSP1, ZNF277, UGT1A4, RAB11FIP3, BARX2, FAM81A, HUNK, NFASC, ARHGAP26, HS6ST2, ARHGAP45, ALDH7A1, SPINK4, CNDP1, FOXN3, FGGY, CHL1, TMEM52B, PLEKHA2, SLC17A3, FRMD4B, NOX4, IQSEC3, ABCC4, ARK2C, REXO1, DOP1B, BTG2, NEDD4, MYLK, TLE2, SMIM14, AP1M1, CREM, SLC34A1, SHLD1, CD59, PLCH2, ACO1, TMPRSS4, SCN8A, THOC6, FXYD2, MFSD6, COL4A4, SLC8A1, DOK7, ST6GAL1, KCNK13, SGIP1, CYTIP, DERA, AMZ1, AHNAK, SND1, FAIM2, LIPC, TBC1D14, MARK3, CCDC6, RMI2, ZEB2, ARG2, ATP6V0A1, TNIK, CHSY1, NHSL3, BCL11B, MAFF, OVOL2, SUCLG2, ATP4B, HNF4A, HOXB9, KRT8, ADAMTS14, UPP2, SLC9A4, PRKAG2, DAB2, BACH2, CDC50B, COL9A2, TRPV3, ALDH3B2, ESR1, MYO1B, ZNF135, PPP1R16B, PRTG, FNBP1, ZC3H3, HMGA2, CPA5, AGBL4, NUP93, PDZK1, RHBG, VGLL3, ARHGAP42, KHK, CACNB2, STPG2, RAD51B, SFXN5, PHLDA2, BNIP3L, MGAT3, JADE2, SERPINA3, HES1, ZFHX3, MAFK, SACK1B, RGL3, ID1, MYO18A, BAIAP2, FLOT1, AVEN, BCAT2, CERCAM, CDK18, GPAM, TBC1D7, EFHD1, DGKI, ATP11A, MAD1L1, PPTC7, DPP4, C4orf51, KCNIP1, UPB1, ZNF710, AOX1, PRSS22, ABTB2, TFAP2B, EPN3, C9orf50, PMM1, KCNN3, CALCRL, AASS, SPATS2, EPB41L4A, ACP3, GALE, OTOGL, IWS1, XYLB, IER2, SAMD13, MAL2, ZNF521, BPIFB1, INAVA, SORCS2, DNAH17, ENPP2, FOXN4, ZSWIM4, FXYD6-FXYD2, EEPD1, SLC35F2, RFX1, SLC52A3, SASH1, POLM, CHD3, LBP, CWH43, TM7SF3, TTC39B, RGS9, PLLP, CMBL, SPAAR, ARHGAP44, KLF15, CABLES1, HIP1, PRR36, SBNO2, KIAA1549, RBBP8, TMTC2, PPIL2, RYR3, SFRP1, KIAA1671, FIGN, G6PC1, ERLN, CACNA1E, TOP6BL, MRTFA, TMPRSS7, FAM3B, NEURL3, ALKAL2, EXPH5, CELSR2, TWSG1, DEGS2, LRP8, NID2, ZNF816-ZNF321P, ARHGEF10, COL23A1, TIMP2, CACNA2D2, MANSC1, EGF, ADAMTSL1, EIPR1, SDHC, ZC3H7B, RCAN2, RAI1, TMEM106A, ZNF350, MYOF, RANBP2, TBC1D8, CIITA, PPM1L, NHS, NGEF, MTHFD1, DNAH8, PKIA, GUCY1A1, SHMT1, MPP2, TMEM37, NR4A3, LMO2, CELSR3, RUSC2, PEMT, EPS15L1, ANXA11, PTP4A2, UGT1A10, DENND1A, CHDH, PISD, ATP2B4, PRKCQ, RIPOR1, SLC45A3, INPP5J, AFAP1L1, CDH2, MCU, UGT1A3, CCDC12, HM13, GREB1, JHY, COTL1, FAM171A1, FBXL22, TFEC, SLC6A6, ATP8B4, METRNL, TRPV5, GSDME, SH3GLB2, TET1, HS6ST1, KCTD8, NFATC2, SUGCT, ZFAT, AK4, PLXNA2, FUT6, PFKFB3, BCAS4, TAGLN2, BCAR3, CHRNA4, ATF6, AGXT, USH1C, ELFN2, SLC22A4, ASIP, PAQR8, ERRFI1, ETV1, TJP3, PSD3, SARDH, NCEH1, KATNIP, PDZRN4, CNGA1, PDZD8, CLCN3, SLC6A13, PRKAB1, NHERF1, MUC1, ANKIB1, FAHD1, ADCY5, MYCBPAP, CUX1, LRP6, GDA, PLCB1, RASGRP1, BRF1, SKAP1, CDKAL1, PIP4K2A, PLXDC2, KLK15, MAPKAP1, ADGRL2, IGSF11, ROBO2, ST3GAL1, NPR3, CYP51A1, ARHGEF17, DACH1, MIDN, TBC1D24, HSPB7, EPB41L1, MAST4, FBXO21, WNK2, SERPINF2, MAPT, PPP1R14C, VEGFC, ENOX1, UGT2B7, SLC7A1, DOCK10, SIK3, STAC, PTK6, HADH, HOXB3, SULF2, ARRDC1, KIF26B, NT5DC3, HSD11B2, DPF3, VASN, FGF5, DPT, PTH2R, ESR2, SLC4A4, GALNT14, DST, ADGRL1, KIAA1328, PAPLN, DENND2A, TREH, SLC47A2, SMIM5, GMDS, ATF3, PPARGC1B, PPARA, GRHL2, DLG4, BPHL, VSTM5, ATG7, RER1, GPD1L, KIRREL3, EDNRB, TENM4, HAUS7, EPHX2, DCPS, DNAJC11, MYH9, PARVB, IQCN, CYP4F3, TMEM178B, MYADM, EYA1, MOCOS, PALM2AKAP2, SLC17A1, EVC, SCUBE3, CREB3L1, PDE4A, CNDP2, ADGRV1, IGFBP4, IQANK1, WWOX, KIZ, IFIT1, SAMD4A, STAT5B, EYA3, AKT3, STARD13, CD82, BRPF3, AQP1, S100A6, RBKS, GABRG3, CBARP, COL13A1, TCP11L1, SAMD11, NAA11, SHB, AFF1, SNX27, SYT8, CACNA1C, RASSF4, KCNJ15, ACSM5, NRDE2, GNG12, TPRG1, ALPL, DHCR24, ABCC6, PKD2, NCOA7, GPRC5B, PSMB7, TRAK1, S100A2, SLC9A1, PNPLA1, PDE8B, HOXB7, HOOK2, SNRPD3, GATA2, RASSF8, TRPV6, SEMA3D, CPNE5, IQCK, IL15RA, CYP27B1, BABAM2, GALNT2, SLC27A2, FIGNL1, KRABD1, GCOM1, SMAD3, C1QTNF7, CCN4, SLC22A7, SLIT2, NUDC, NEK6, HAAO, SLC36A2, USP13, GNA12, RFWD3, CFAP161, PBX1, ATP8B1, HES4, SMTNL2, TSKU, INSR, HOXB4, MYZAP, FAM20A, FAM131A, KCNAB1, RARG, ZBTB16, PPP2R1B, CKMT2, AFF3, HMOX1, SRGAP3, CALD1, PIM3, COL19A1, TFEB, VPS37C, NUGGC, STARD8, FARP1, GPC6, MYO5A, COBLL1, COX19, SMOX, SEMA3F, DZIP1, VWA8, LMTK2, TMEM131L, RUNX1, HDAC4, FOS, MPDZ, RAB11FIP1, LRRC4C, CA4, ZNF76, MTA1, S100A11, GRIK4, CORO2A, CYB5A, LIME1, SLCO2B1, VSIR, SLC44A1, FAM20C, CPAMD8, DIP2C, PDGFRB, ELF5, CFAP92, PDE7A, HOXD3, CLDN7, CNTN4, DPYS, TPM4, KYAT1, ZNRF1, HAO2, FRMD5, SLIT3, MSRA, SLC12A3, SFXN2, IRS1, NNMT, AKAP13, SLC38A11, MAPKBP1, AUTS2, ZDHHC14

Column: 41467_2022_34255_MOESM10_ESM.xlsx-IC-Unnamed_0
Caption: an 80% confidence threshold for low-resolution cell-type assignment to remove heterotypic doublets (Supplementary Fig. **7**)  Supplementary Data 7
Genes (2017): EGLN1, EHHADH, ELFN1, PLEKHA6, FBXL20, PDLIM4, FHDC1, ZNF536, EPHX1, EPHA4, TPRN, SGMS1, CCDC3, CASP7, ACSL5, PLLP, CYP8B1, AFF3, NDUFC2-KCTD14, LCLAT1, TBC1D1, CELSR1, SPPL3, BPIFB1, NRP2, ALKAL2, PDHX, PALM, RAB31, TIPE3, PITPNC1, PKNOX2, SLC22A11, NR4A1, CDH23, PDP1, POU6F2, INPP5J, DNAH11, CLASP1, ZNF652, NRP1, KCNJ16, SAXO1, MRPL1, ACSS1, CDC14A, GABRB3, GALNT18, SGPP1, B4GALNT2, AR, COBLL1, TRPS1, FBLN5, HECTD1, PSEN2, PRKCQ, CGN, SPDYA, PLCG2, KIF3B, PEX5L, ADGRF1, ZNF236, ZMPSTE24, EGF, SH3BP5, ZGPAT, CAMK1D, TACR1, ADAMTSL2, PMM1, LNPEP, COL12A1, CLN8, WIPI1, IRS1, SLC27A2, RTTN, OSBPL3, CSMD3, STARD8, GLDC, PAH, MYOM3, ASAP2, ROR1, SEZ6, LRRC9, PDE4D, ATP9A, DYSF, PPP6R2, KCNMA1, DSG2, DIO1, TIAM1, NID1, ARHGEF28, TBC1D4, CHRM3, SERINC5, RAP1A, NR2F1, DGAT2, PTPN2, COL23A1, SEPTIN9, PPP1R1A, SACK1G, KIT, NCF2, MYL3, KNOP1, C9, RFX2, BAIAP2, NEK6, KCNJ1, PAFAH1B2, ACKR2, IRAG1, ESAM, CIITA, SLC26A9, FOXI1, PDE7A, SLC37A1, CCNG2, NID2, UGT1A10, SERPINA5, KIAA1755, MRPS5, GDA, SHISA6, MCU, LDAH, GALNT2, CLIC4, MYO10, OARD1, TSC22D1, BICRAL, MUC20, FNIP2, VPS35L, TXNDC5, PCOLCE2, EVA1A, POLR1A, GOLM1, CDKL5, KCND3, MSH3, TTC7A, STK3, MYMK, ACOX2, SDK2, SKAP1, ADAMTS17, PTPRD, PTPRN2, SLC22A23, BCL2, PKIB, SUGCT, EPS15L1, CELF5, SLC5A1, CAMK2G, ST20-MTHFS, ALDH1A3, SHROOM3, SVOPL, STARD13, TMEM61, CCDC148, SLCO3A1, MEGF9, ATG5, AGXT2, PSMG4, ZNF804B, INTS9, ZBTB20, SHMT1, PWWP2B, ITGB5, THSD7A, C1QTNF7, CFLAR, MYLK, ITGB2, BTBD7, PIGQ, UBE4B, SLC44A3, LBP, SGK1, SLC25A26, BAIAP2L1, EPHB2, NPR3, ADM2, EBF1, EPB41L3, ARAP1, CORO1C, HGD, PLXNA4, CGNL1, RPA3, CD109, DDC, NECAB2, PTPN3, PDE10A, PLCB4, EXPH5, LDLRAD3, CSDC2, FKBP5, GTF3C1, GATA2, CEP295NL, TBC1D10A, RASGEF1B, SLC24A3, VAV2, SCAMP1, CA12, AOAH, KIF13B, BACH2, SLC4A1, PKD2L2, MACO1, HSPA12A, SLC35F4, KCNH7, AGK, CACNA1E, HLF, BCAS4, TSPAN18, TMEM132E, NPAS2, PLEKHM3, GCOM1, NFIA, PPP2R5A, CACNA1D, FHOD3, GUCY1A1, KRT7, VAC14, ATP6V0D2, SLC4A7, NPLOC4, TENM1, SLC45A3, ZNF445, DGKH, SYK, POU2AF1, MFHAS1, GALNT17, VPS41, LITAF, GULP1, CDA, PDLIM2, SCAI, ANKRD55, CTXND1, SOBP, PRKAG2, ZNF83, HOXA3, SLC38A4, CRIP2, NT5E, DNM3, TPCN1, PAPLN, HMBOX1, TENT4B, C13orf42, ANGPTL4, TRIM6, CA10, CPM, MRGPRF, SMG7, PLBD1, TMPRSS2, NTN1, C1GALT1, NPEPPS, DCAF4, APBB1IP, CACNA2D1, HBG2, GALNT7, IGF1, UBAC2, BIVM, TRIL, PCDH9, CFAP61, ZDHHC11B, SYTL2, PEX26, GALNT10, ABLIM3, PSMB7, KCNIP1, NNT, SUSD1, NRDC, NPNT, PTGER3, DOK5, GPSM1, PPFIBP2, ACLY, CLDN4, MTA3, SHROOM2, CACNB4, WSCD1, PGR, CCDC68, CAPN8, PACRG, CLDN10, UST, PARM1, TEX2, ESPN, NEDD9, ATP6V0E1, RNF38, JDP2, SPSB4, KCNIP3, DYNC2I1, RXRA, SYNE3, NRXN3, LPAR1, PHACTR1, LRRC4C, ACSM5, ITFG1, CAPZB, TINAG, MGAT5, TCF7, DRAM1, MECP2, MVB12B, NUDT3, DCUN1D4, TBC1D9, BAALC, CREB5, C1QTNF6, SHH, EHBP1, BARX2, FBXO32, AHDC1, GNA12, MEIOC, IL20RA, XYLB, MPDZ, GRID1, MAP3K14, SCHIP1, AQP6, LRRC75B, SLC35F2, ABCB1, ZEB2, CASTOR1, ABHD3, NRL, MAP3K7CL, LIMA1, CIZ1, WNT3A, SLC35F3, SLC22A3, ALDH3B1, GPC5, STEAP1B, ZNF532, CMTM8, ZNF608, AVPR1A, KBTBD12, FRMD4A, TRIM7, SH2D4A, GABRG3, ASXL1, PIEZO2, PPP1R14C, HOXB9, FAM24B, SLC19A1, U2SURP, MAG, UGT1A5, PEPD, IGSF3, SETMAR, COL4A1, COL13A1, FAM120B, ST3GAL1, KCNH5, PXK, ZFP64, RBP5, CLK3, PRMT8, B4GALNT3, GGT1, FAT1, RUFY3, CYP27A1, KLHL3, MAN1C1, PICALM, LAMA1, DDR1, SIAH1, ATP10B, SGPP2, SNTB1, HADHB, GPHN, KCNC4, PRICKLE2, SLC6A19, SUCLG2, PAK4, NIBAN2, VAX2, FRMPD4, FARS2, WDR18, UBR3, NIT2, SLCO4C1, MEMO1, MADD, SCIN, QSOX1, GPRC5B, BIN1, PTCH1, C1orf167, AGT, ARHGAP26, ETNK2, CCDC102B, PXYLP1, RGS3, SLC2A9, SEPTIN11, PAPPA, PITPNM3, HADH, NREP, TRAPPC9, EPB41L4B, IQCK, SNX30, SPNS3, FGF9, PANX1, ITGB6, MTUS1, MAP3K8, HAAO, SRGAP3, OLFML3, ULK4, GPR146, DPF3, TMEM255A, ATF3, APOO, SHISA9, PGAP4, IGFBP4, BHMT, DNAAF5, ELMO1, KCNG3, ARHGAP45, IP6K3, NAGS, STEAP2, VWA8, CC2D2A, CRYBG3, RARG, PTK2, TRIM26, PRDM2, ENOX1, BACH1, SFRP1, PCMTD2, LRP2, AAK1, LHFPL3, ARHGAP28, MID1, SH3BP2, RUNX2, DMGDH, PACS1, FAM193A, KDM1A, KNTC1, ALPK2, TNIK, HCN2, UGT1A4, SCAMP2, ATP8A2, YTHDF2, TLE1, PXDNL, SLCO2A1, BCKDHA, TP53I11, MACF1, FBXL17, ESR2, RP1L1, MORN4, PPARGC1B, CASR, ST8SIA6, EGFR, LAMA5, CCDC34, SNRPD3, PLEKHA2, DLG5, MEF2C, CYS1, ABCC5, SDK1, ABHD14A-ACY1, MTARC2, MBP, CPNE5, SEMA3D, CCDC12, PARVB, XXYLT1, UMODL1, CNTNAP5, CYP4F3, RHEX, SAMD14, TENM3, BSND, SLC39A14, GMPR, STK32B, TMEM106A, TENM4, SLC5A2, RASAL1, LRRK2, PNPLA3, SDC2, CCNY, SORL1, ZNF385C, HOGA1, CYTH1, VGLL4, SPNS2, MEF2D, ERLN, PLXNA2, GNAS, AMFR, RACGAP1, ERN1, TFCP2L1, CES3, ZFAND3, BLTP2, OCLN, LYPD8, MPP7, KLHL23, PRR15L, SNX10, FGD5, UMOD, UGT2B7, TTYH3, GSS, HAUS7, JADE1, TNFSF8, PKIA, EYA3, CHST11, PIK3C2B, PPM1E, NTRK1, NOSTRIN, IL12RB1, DAGLA, ACSM3, KSR2, ANKS1A, WBP1L, GLYATL1, COL24A1, CAPN2, GLCCI1, TMEM91, NCAM1, DNMBP, CYP3A7-CYP3A51P, EML6, TBCD, JADE3, SLC17A1, C4orf51, EFEMP1, FLT1, CACNA1H, C12orf75, POLD3, ETS1, ATP6V1B2, ARRB1, PHLPP1, ANKRD44, PHLDB1, RASGRF1, LRRC8D, CASK, GPT, GUCD1, PLEKHB2, PARP11, UPP2, HS6ST2, INSYN1, UMAD1, LHX4, FNDC3A, ADAMTS15, SYNE1, UPB1, DENND1A, PTPRM, DGKG, ANKRD13A, YAP1, NDUFA12, TTC28, HIP1, MAGI1, FRAS1, SP100, HRG, MAML3, MAPKAP1, SCD5, FBXO34, COX7A2L, GRB14, C2orf76, TMEM51, CNDP2, IFFO2, EPS8, CUL5, SNED1, PKHD1, CARMIL1, SLC6A6, ISM1, MYO1D, TACC2, PRDM16, MBOAT2, GAS2, GLI3, LRRC69, KBTBD11, CCDC33, ADAMTS9, BMP7, IGSF11, CHST10, NIPAL3, NYAP2, PCTP, FAM107B, DTNBP1, TESMIN, TRPM6, SLCO4A1, TEX36, BBOX1, SULT2B1, FREM2, PCDH15, CARD10, ST6GAL2, AFAP1, FGD4, USP9X, TBC1D14, GASK1A, LRMDA, PLXDC2, APBB2, DOCK11, NR4A2, CTDSPL, RGS9, PLEKHA5, NRG1, BSN, MAPRE2, RGS16, CAMTA1, RAB20, MYO16, MSI2, TRPC7, PLCL2, CNNM4, CCNJL, FREM1, SNCA, CA4, COG5, HS1BP3, NCOA7, UGT1A3, DOP1B, TRANK1, GALNT6, LTBP2, COL18A1, CERKL, LMTK1, ANO4, ARHGEF10L, SIL1, EMCN, GHRHR, ODAD2, CABLES1, PRR5, INTS12, KNG1, FOXP2, SACK1F, BMPR1B, IQSEC3, KIAA0040, ZDHHC14, PPFIA1, P4HA2, TMEM200A, MBOAT1, ADAMTS1, USP31, PIGU, ELOVL7, PDZRN4, ACSM2A, TTC38, COA1, PLEK2, CHRNA4, SLC47A2, ALDH4A1, AHNAK, LIMCH1, CRADD, RHOU, MCTP2, PANK1, DDX59, REV1, TLN2, TGFB2, SREBF2, CFAP161, NOL3, THNSL2, ZNF366, INSC, LPAR3, DOK4, HOXB7, SLC52A3, ADGRA1, CPA6, GYG1, MAL, CDC42SE2, SH3RF3, PCSK5, SETDB2, SNX18, FAM135B, DEPDC5, PPP3CA, SEMA6A, ATP6V1E1, PTPN14, PLAGL2, MAB21L4, TBXAS1, MTHFD1, DLC1, MGAT3, SLC5A10, DCUN1D3, EPAS1, EDC3, EXOSC7, SLC36A2, SCUBE2, UBE2H, INSRR, SLC7A8, PPP1R37, CCSER1, SLC47A1, ST3GAL6, MYRIP, PLG, MUC1, HNF4A, MEIS1, UTRN, TTLL11, HEATR4, MDFIC, STIM1, KCNT2, HNF1A, F5, SLC13A1, ANKRD29, DTX1, PARP16, COG8, SHROOM4, TNFRSF11B, NLGN4X, PRKN, RFX4, DZIP1L, HS6ST3, NFYC, HOXC6, TFAP2B, GLYATL2, MAMDC4, ZBTB40, MAST4, CYP19A1, TYMS, MOB3B, PKP4, IGSF5, PITPNB, ATP6V1H, TRIM6-TRIM34, RBPMS, SPTBN2, FMO1, COL6A1, AGMO, NOS1AP, KIRREL3, KHDRBS3, SIM1, VANGL1, FGF1, PSKH2, CFTR, ESRRB, UNC5CL, RALGPS2, SIM2, MAFA, CCDC50, ST3GAL4, ELMO3, BMP5, PLB1, ZNF551, KCNH6, ABLIM1, KIAA1671, ARID5B, TGM2, DPP4, ITGA6, SLC2A2, NUDCD3, PTBP3, CSF1, MYO7A, GCNT2, NCS1, HOXB3, CRACR2A, PLCH2, CPNE2, KIDINS220, LMO7, FAM149A, MEAK7, TMEM101, FGFR3, KCTD12, SLC25A42, GPD1, EIF4G3, UGT8, SLC38A1, PAK5, SINHCAF, RP1, USP48, PRKG1, RALB, UGT1A6, ADAMTSL1, DZIP1, POR, SLC17A3, MCC, FHL2, TMEM178B, NAV2, ART3, CROCC2, PRKAA2, LIN52, TRIO, NOTCH1, BPI, BCAP29, VAPA, FAM13B, SALL1, CDK18, SLC44A1, STAP1, TMEM37, CERS4, SLC13A3, PRKCA, FBP1, MAP4K3, LRRC61, C1orf141, USP6NL, FAM169A, ACKR3, REXO1, GPD2, ERRFI1, NOTCH2, IFITM10, GIPR, SMTNL2, BMP1, DENND2B, FBN3, OXR1, THEMIS, WFDC2, GABRB2, SLC25A13, SESN2, C2CD2, KL, AFTPH, MICAL3, COL8A1, MAPRE3, CYTIP, TOX3, CELF4, SPATS2L, DPEP1, METTL16, SLC7A5, TPD52, C8orf34, EVC, KIRREL1, SYT7, TCP11L1, SLC2A5, TRHDE, PDZK1IP1, KIFC3, TMC7, MALRD1, THSD7B, EIPR1, MORC3, PGM1, MAN2A1, RAB3IL1, PPP1CB, ADIPOR2, SLC38A11, THBS1, PPARA, KCTD16, NXNL2, ACAA1, KYAT1, RPS10-NUDT3, SPATA13, SIRPA, FERMT2, FAM3C, ANPEP, TGFBR3, METRNL, SPIRE2, KLHL26, AHNAK2, AQP1, NFIB, PPARGC1A, FSIP1, ZNF74, TSPAN14, KCNAB1, METTL9, TREH, SYT17, ACO1, SPON1, UGT1A8, ADRB1, KIF6, SLC16A10, NEDD4, GAS7, ZNF385D, ALDH8A1, TM7SF3, RAB11FIP4, CNDP1, PRR5L, NIN, DLGAP2, SPARCL1, ANKRD22, BBX, DOK7, SEMA4D, ACTN1, SLC16A12, AKR1A1, GSTM5, RNF212B, NRG2, HUNK, SPINK4, TMEM213, PDZD2, TRIM71, TBPL2, ALDOB, TNFSF12-TNFSF13, SUMF1, EPHA6, MEI1, PTPRC, CDR2L, RAPGEF2, EBF2, TBX3, TMEM163, SERGEF, AHCYL2, PELI1, PPP4R4, CDH9, MVK, ELK4, CPEB4, ANKS1B, SLC1A7, TFAP2A, ADCY1, ABHD17C, BDKRB2, TVP23C-CDRT4, PDE1C, GYPC, CTSC, DPYSL2, NCALD, SLC35D4, ACOT7, NR0B2, IQGAP2, PLCL1, SH3KBP1, DDAH1, GATM, GALNT14, PTGFR, DAB2, SGMS2, DOCK6, ENPP1, ST8SIA5, SPIRE1, SLC1A2, PLA2G4A, TMPRSS4, SLC25A48, ELFN2, SLC16A9, PAPPA2, ZMAT4, CLSTN3, SORBS3, SYNGR3, PRKCD, ZSWIM5, SLC9A2, RNF152, MAMDC2, NSMCE2, RIDA, LMO2, RGS12, SLC22A6, TFPI, AP1M1, UNC80, PSD3, GRAMD2A, LGALS3, KNDC1, MGAT4A, FAM13C, TBL1X, TK2, KIAA0513, WASHC3, ESRRG, LEF1, DHCR24, GGACT, CCDC62, USP46, SPAAR, MYZAP, SULF2, SERPINA3, RHBDD1, MTNR1A, COTL1, ITSN2, MREG, ACSF2, GNAI1, EMX1, TCF3, CROCC, SCN8A, NEURL1, ARHGEF4, GLTP, LAMA2, GCNT1, ACMSD, EBNA1BP2, RAD54L2, FAM110C, RFWD3, SCCPDH, NTN4, PKD2L1, TSPAN5, FYB2, SCARA5, ECPAS, PTPRJ, TERF2IP, LRP5, CMBL, EML2, SLC22A13, RFTN2, UBTD1, RAI14, MME, PBX3, ACTR3C, VSTM4, SLC29A3, PDZK1, CACNB3, DOCK5, EDARADD, ANXA11, CORO7, C14orf39, GPRIN3, PRLR, TOLLIP, PLCB1, CAPN12, CDC42BPB, PEX7, ANKRD11, CDK14, GPD1L, SCRN1, CYB5A, ROPN1L, BTBD9, BPHL, HS6ST1, SLC6A13, PLEKHG5, LAMB4, CDRT4, REEP3, PTK2B, KCNIP4, NUAK1, AGBL4, HPCAL1, USP30, ITPK1, PALLD, IL23R, CDH6, SACK1B, SIPA1L2, KCNAB2, FRMD5, SLC43A2, GNAQ, ST14, CTIF, N4BP1, TMEM116, MMRN2, FOXQ1, ARHGAP39, MSRA, PODXL2, GAB2, SLC4A8, GPSM2, CNIH4, WWC2, RASSF8, PLOD1, NR1H4, GFRA1, UBE2E1, GRAMD1C, TSPAN7, ST6GAL1, RMI2, MR1, FGF12, TSPAN11, TRPM3, TNS3, BRD7, NCK2, TFDP2, FMO4, OVOL2, CPNE8, TGFBR2, GNG12, ARHGEF17, ZNF521, BAG3, ZCCHC7, ZFAT, SLC12A1, HSD17B12, HEPACAM2, PLA2G4F, GPR37, HMOX1, COL27A1, TSPAN4, LAMC1, MTCL1, CTSH, RAB40B, SLC12A7, RTN4RL1, PPP1R12B, MRO, ZNF462, FYN, CALCRL, AMZ1, PHLDB2, SLC34A1, MAP2, SEL1L3, BRD4, IFT54, SLC3A1, PTPRT, ERI2, NEBL, TOX, PISD, KIAA1614, PSAT1, MS4A6E, HEG1, PPARG, HAUS1, SORCS3, SH3D19, TRIB2, EFNA5, ATP6V0A4, SVEP1, CORO7-PAM16, TRPC1, RPH3AL, CDYL, DOCK8, UNC13A, ANK3, GTF2F2, ARL15, SLC18A2, MMP20, IL17RD, CCDC13, UGT1A7, FIGNL1, AGAP1, NFASC, TMEM120A, FNBP1L, MAP3K13, PARP10, AKNAD1, TNS1, CCN4, NR3C2, CHCHD6, PRDM4, SLC66A2, PAQR5, CUBN, WNK3, SETD4, SLC9A3, NOX4, NHS, CXCL14, SLC2A4RG, WWP2, FERMT1, SIGIRR, EYA4, ELF1, CFDP1, GRID2, CCDC146, LRRC8A, NEDD4L, DHRS3, NLGN1, TRIM2, EPHX2, FGF7, RTN4IP1, MOB1B, ARID1B, VWA5B1, EPHA7, ABCC6, LOXHD1, HPN, TPRG1, JMY, USH1C, SATB1, ALOX5AP, NOL4, SERPINE2, GSAP, CAPN13, TMTC2, PROSER2, CD9, DLL4, SPTLC3, RFTN1, NR1D2, FGFR4, CAPG, CLDN2, PKP2, BACE2, ZSWIM6, MRTFA, CR1L, SSH1, TRABD2B, SHISA3, KLHL13, NRG4, SPECC1, SMIM5, ABL1, TRAPPC12, SLC4A4, TNIP1, BICC1, ILDR2, RALA, ENPEP, AMPD3, ANKDD1B, PCK2, PEBP4, SV2C, PCNX4, ADCY7, AIF1L, CAPN15, HEY2, PPP2R2B, SLC13A2, SMURF1, KHK, ALDH2, PLSCR4, ANP32A, ANKRD2, VIPR2, TRPV4, SACK1D, SOSTDC1, ZC3H12D, SYTL3, VWA7, HDAC7, CARHSP1, PRUNE2, ZNF385B, PALM2AKAP2, HAGH, DHRSX, CAB39, MARK3, ASB11, DST, GAREM1, FAN1, LCOR, KCNJ6, CPQ, TPST1, POFUT1, COL19A1, SEC14L2, KRABD1, USP13, SECTM1, ME3, PTH2R, HDAC5, PADI2, TTC9, TSC22D3, RAB3C, TCF7L1, ARHGAP18, UAP1, CD55, ATP6V1C2, SLC26A7, FAM117B, AFMID, PDIA5, FAM184A, INPP4A, CALML4, AK4, CYRIB, INTS3, RUSC2, SHC3, DNAJC11, ADGRL3, SLC7A7, VSIR, ALDH3A2, DENND2A, GPAT3, LANCL2, DAPK2, SMOC1, SEMA3F, TUBGCP3, STC2, SLC4A9, FMNL3, JARID2, NRXN2, ADTRP, ALCAM, ANXA4, CHST2, GMDS, KCNK5, JAK1, SEMA4A, SLC39A11, ORAI3, OR9Q1, ECE1, FAHD1, DTD1, LGR4, SH2D1B, VPS13D, PPP1R16B, SYT1, TMEM229B, MECOM, KLF7, MT1H, CACHD1, LONRF2, PDLIM3, TPCN2, SGIP1, RCAN3, SETD3, TK1, MKLN1, LRP11, RARA, ANO6, CSGALNACT1, SAMD12, ADAMTSL3, TSPAN9, RARB, PTP4A3, ARPIN-AP3S2, B3GNT8, E2F3, MTHFS, CLPB, SFXN5, USP2, MAOB, HNF1B, HERC1, OXCT1, UBE2QL1, FAM151A, DAP, WSCD2, RHOBTB1, MYO7B, HECA, RNF169, TMEM179, ELP3, LPCAT1, GPR39, DOCK10, ZC3H7B, CRMP1, SLC16A5, DPYS, FOXO1, CPT1A, ITIH5, ARHGAP8, GPATCH8, MAPK4, FOLH1, AGBL1, FAM124A, CARM1, SLC37A4, PPM1H, TRDMT1, CDR2, TNFRSF19, RYR3, PLAAT4, TMEM117, MARCHF10, MAGI2, FHL1, SLC26A4, FRMD3, EYA2, SPRED2, MED13L, FUT6, MAP3K5, PLEKHH1, ABR, ATP6V1G3, WWTR1, BCL9, GPRC5A, ADAMTS14, CCSER2, RNLS, DPY19L2, TENT5A, AGPAT4, EVA1C, ABCA5, FYCO1, TRAF4, SLIT2, FRMD4B, RAB11FIP5, NAA25, RIN2, ADAMTS3, HSD11B1, GPC6, NTRK2, CACNA2D3, MINDY1, GRAP2, APH1B, COL4A2, DPY30, TOP6BL, PAX5, NLRC5, CDCP1, ALDH7A1, CPS1, TLR1, TSHZ1, CHN2, SLC28A1, UBASH3B, RNF130, FAT4, SZRD1, RINL, ACVR1, GLYAT, LIME1, TRIM44, IGFBP5, SLC22A8, CASTOR2, CPNE1, FAM171A1, SRPK2, SOD3, DLEC1, VWF, GRHPR, CYP4A11, ANK2, ZSWIM3, CCDC57, NUDT4, SLC39A10, CA8, SBF2, C2CD3, CRYAB, RTN4, ARHGEF10, A1CF, MYT1L, RFLNA, RICTOR, PCBP3, CHST3, GAB1, SH3GL1, ZNF431, PRB2, CHST9, ATL2, SLC2A13, SEMA3C, ASB5, SMCO4, WDR91, ADAM12, AKT2, ITGB8, POC1A, SLC12A9, LIMS1, MT1G, DBH, KCNS3, MFAP3L, STUM, TBC1D2, MB21D2, TIMP2, ATP2C2, TSHZ2, PTH1R, MAOA, DMRT2, MAML2, MLXIPL, EDAR, SMARCA4, SPINK5, MORC4, MYO1H, CYP4B1, AOC1, IGSF23, GNA11, C10orf71, CLNK, FLRT3, FTO, GTF2IRD1, SLC23A1, TMCC2, SLC1A1, STAC2, RAP1GAP, SMO, FMNL2, SLC9A9, PYY, ACE, HMCN2, ENTREP1, GPX3, BNIP3L, KRT8, KAT6B, ABCA4, CACNB2, CLIP1, TTBK1, ATP6AP2, MCF2L2, KCTD15, SLC37A3, MAGI3, DLL1, CCDC88C, CARS1, ABCC2, NSUN7, ABCC1, SPTLC2, CCNI2, PDE3A, XRRA1, YPEL2, ELAVL2, FAM184B, CCDC6, VEGFA, SLC44A4, ST6GALNAC3, EXOC6, GHR, CLEC16A, PRTFDC1, PAPSS2, ADGRF5, PDSS1, HMGA2, KCNG2, NHSL3, TACC1, FAM227B, CLDN14, CELF2, RGL1, PKD2, EHD1, GNAO1, NCKAP5, ZNF488, THY1, CDH2, GDF7, XPNPEP2, CBLB, TRMT9B, BMERB1, DGKI, KIF13A, CYFIP2, MPPED2, ZFHX3, TBX2, TCF7L2, CLEC3B, TEAD1, HACD3, TRDN, GREB1, DNAJC6, IL18, TTC7B, RHCG, FHIT, SLC25A44, OGDHL, CPVL, DERA, ADRA1B, BAIAP2L2, CASZ1, SLC22A2, ENTPD5, ZHX3, CPPED1, SAP30BP, ATP2B2, SLC22A1, LMCD1, MAPT, AJAP1, ANGPT1, DSP, SLC5A12, LUZP2, ALPL, METTL24, CAPN3, GLDN, LAD1, CCBE1, POU2F3, ABCA13, FOXP1, KCNK10, SLC7A9, PDK2, CDYL2, FRMPD1, LDLRAD4, WNK4, ICA1L, SMAD1, SIPA1L1, TSPAN8, RCAN2, TFEB, IGF2BP3, MACROD2, RSPH9, UGT1A9, SARDH, LATS2, BMF, PSEN1, TSKU, SLC16A2, MACROD1, RALYL, TTC39B, ASS1, CADM1, FAM220A, DLG2, EML1, FGGY, CRYL1, ADCY9, STAT1, FRMD1, TMPRSS3, ABCB9, BCL9L, ZFPM2, AP3S2, SCMH1, TMEM181, MTFR1, LRRC28, ASAP1, TRPC5, RGS8, PHGDH, LARGE1, ARHGAP10, NCOA2, RIOX2, ARSJ, RAB11FIP3, ANGPTL1, TBC1D16, TNK2, ACO2, RETREG1, TRIM38, RAB3B, KCNK13, DNM2, BLMH, GABRP, PYGB, ABHD12, VAT1L, AGPAT3, NXPH2, NACC2, OPCML, CORO2B, SHANK3, NKIRAS1, PDILT, FBRSL1, GSDME, PTPN21, BCL11B, CDH1, PLCXD2, ABCC4, FAM110B, TBL1XR1, BMP6, SLCO2B1, ZNF697, ITGB3, TGFA, ETV5, TBC1D12, WIPI2, SETD2, CALD1, SORCS1, ITPR2, C1orf21, DIP2B, SYNPO, CELF1, PAM, SOAT1, NHLRC4, PRKAR1B, PIPOX, EIF4E2, DNAJB5, CD44, STX18, GAL3ST1, RECQL5, ATP6V1B1, PTPN1, EPHB3, HECW1, C6, PRKD1, DTX4, PPP1R9B, INAVA, FOXN3, ALS2CL, DISP1, RHBG, EFCAB13, NSUN6, PRICKLE1
